Gene lists read by software from the paper's tables and supplementary files (Rummagene). Names were converted to human gene symbols, whatever the organism studied; row order is not kept.

Genes (49): HIBCH, FAN1, EIF4E3, GABRA5, TRPM1, PMS1, HP, PCSK6, CHRNA7, MYO1B, RYBP, FOXP1, GPR27, TM2D3, MAGEL2, OTUD7A, UBE3A, CHSY1, SNRPA1, KLF13, APBA2, NAB1, MCEE, TJP1, ORMDL1, INPP1, ALDH1A3, LINS1, SNRPN, NDN, GABRB3, MPHOSPH10, ATP10A, SNURF, GLS, OCA2, PROK2, UBE2NL, STAT4, ASB7, STAT1, MFSD6, ENTREP2, MKRN3, MSTN, TARS3, GABRG3, MTMR10, LRRK1
Column: pone.0233377.s007.xlsx-PC1_GO_enrichment_Supp_Tab_5-Unnamed_1
Caption: **S3 File**  Top GO annotations, PC 1.For the PC1 QTL interval gene set, GO terms with FDR q-value < 0.05 (Molecular Signatures Database output file).(XLSX)  Click here for additional data file

Genes (232): VPS50, CUL7, LRRC73, GLS, ASB4, SNURF, RUNX2, MCEE, COLQ, NISCH, STAT4, CALCR, HIBCH, OSR1, POLR1C, PPIF, SNRPA1, SLC35B2, SLC22A7, XPO5, BICRAL, GNG11, KCNMA1, NTSR2, DLG5, SUPT3H, PTCRA, MUSTN1, SELENOK, CHRNA7, SPCS1, GDF7, PHF7, ORMDL1, KLF13, USP49, METTL6, PON1, NAB1, STIMATE, CACNA2D3, TRIB2, LRRK1, TJP1, NDN, CNPY3, DYNC1I1, ITIH4, DNAH12, PON3, SNRPN, SLC29A1, RFT1, ENTREP2, GNMT, CDC5L, MYMX, DRC5, MYO1B, VDAC2, KCNF1, LPIN1, RHOB, CUL9, RRP36, PBRM1, MDFI, DENND6A, MPHOSPH10, GNL3, ITIH3, DNAH1, NEMP2, WNT5A, HEPACAM2, TKT, PROK2, LAPTM4A, NSMCE3, COMTD1, TFPI2, NOL10, SGCE, FOXP4, TAF8, IL17RD, PMS1, TM2D3, ANKRD28, TFEB, TMEM63B, SH3BP5, ITIH1, GABRA5, PEX6, MTMR10, GREB1, UBE3A, CACNA1D, ZNF503, ARF4, CCDC66, SELENOS, C6orf132, PUM2, PTK7, ANXA11, TARS3, ZNF318, MRPL14, YIPF3, CHDH, MAGEL2, MRPL2, CAPN11, DNPH1, TOMM6, AARS2, PDIA6, RSPH9, MED20, GABRB3, ATP10A, MEA1, ARHGEF3, SPATS1, GTPBP2, LINS1, MSTN, TTBK1, GPR27, ALDH1A3, HS1BP3, NT5DC2, LRMDA, DUX4, SLMAP, GABRG3, FAN1, KAT6B, CASD1, ZMIZ1, ACTR8, APBA2, ASB14, SDC1, PON2, FRAT1, PDE12, INPP1, ATP6V1C2, PEG10, HP, GUCA1A, TMEM151B, MAD2L1BP, ZCCHC24, HSP90AB1, ROCK2, POTEA, NFKBIE, NEK4, ASB7, COL1A2, KLC4, SRF, TMEM254, LRTM1, VEGFA, CHSY1, SLC66A3, OTUD7A, TASOR, SEMA3G, GUCA1B, TTC32, LDAH, POLR3A, MFSD6, PRPH2, PPP1R9A, DLK2, PGC, PDK4, TRPM1, SFMBT1, TJAP1, GNGT1, CPHXL, BAP1, OCA2, RYBP, RPL7L1, MATN3, UQCC5, CRIP3, BYSL, E2F6, MKRN3, BTD, APPL1, DCP1A, ABCC10, CCND3, HESX1, UBR2, CAPN7, TBCC, MRPS10, RPS24, GLT8D1, FOXP1, STAB1, DUSP29, KLHDC3, FRS3, ERC2, PRKCD, EAF1, TNNC1, HACL1, SAMD9L, PLAC9, STAT1, PPP2R5D, POLH, SAMD8, PCSK6, MRPS18A, EIF4E3, IL17RB, WDR35
Column: pone.0233377.s006.xlsx-overlap_4-Unnamed_1
Caption: process enrichment highlights for these intervals, including FDR q-values adjusted for multiple testing (see **S2 File**)  Top GO annotations, PCs 1–5.Top 100 FDR q-value GO terms for the PC 1–5 QTL interval gene set (Molecular Signatures Database output file).(XLSX)  Click here for additional data file

Paper: PMC7274373
